Paper: PMC7138404
Gene lists read by software from the paper's tables and supplementary files (Rummagene). Names were converted to human gene symbols, whatever the organism studied; row order is not kept.

Column: MOL2-14-704-s005.docx-2-Gene
Caption: diluent (Klinipath, Radnor, PA, USA) at 4 °C were performed as indicated in Table **S1**  Table S1. Details of antibodies, heat‐induced epitope retrieval (HIER) and dilutions used for immunohistochemistry. Table S2. List of primer sequences used for qRT‐PCR. Table S3. FGF2 and MMP2 are strongly correlated with NOS3 expression in the TCGA dataset. Table S4. FGF2 and MMP2 are strongly correlated with NOS3 expression in the Barbour dataset  Click here for additional data file
Genes (18): PTGER1 ITGA2B BCL2 MMP2 RARA PDGFRA PDGFRB GNG2 ABL1 FGFR1 F2R AR FGF1 TGFB1 CSF2RA CSF1R FGF2 EDNRA

Column: MOL2-14-704-s005.docx-3-Gene
Genes (6): PTGS2 EDNRB PDGFRB FGF2 MMP2 MMP1
